Paper: PMC4826542
Source: Rummagene, which extracts columns of genes from supplementary tables. Genes are given as human symbols even where the study used another organism, and not in the table's order.

Column: 12974_2016_Article_540.nxml--Unnamed_0
Caption: the kits. Specific primers including the housekeeping control GAPDH were purchased from Sigma-Aldrich (Table **1**)  Specific primers used for quantitative real-time RT-PCR (qPCR)GAPDHFPR2GFAPIBA1P2RY12TNF-αIL-6iNOSTGFβIL-10
Genes (7): AIF1, FPR2, GAPDH, GFAP, IL10, IL6, P2RY12
